Paper: PMC11101361
Gene lists read by software from the paper's tables and supplementary files (Rummagene). Names were converted to human gene symbols, whatever the organism studied; row order is not kept.

Column: 10549_2024_7288_MOESM4_ESM.docx-0-Gene
Genes (5): ATM BARD1 BRCA1 CHEK2 PALB2
